Source: Rummagene, which extracts columns of genes from supplementary tables. Genes are given as human symbols even where the study used another organism, and not in the table's order.

Genes (873): A4GALT, AADACL3, AAGAB, ACAD9, ACBD6, ACOT13, ACP6, ACSL3, ACSL4, ACSL6, ACSS2, ACTG1, ACTG2, ACTN1, ACVR1B, ADAM19, ADD3, ADGRA3, ADGRG1, ADGRL2, ADIPOR1, ADORA2B, AFAP1, AGPAT3, AK4, AKAP1, AKAP8, AKR1B10, ALDH2, ALPL, AMMECR1, AMOT, ANAPC4, ANKRD6, ANOS1, ANXA2, ANXA4, ANXA5, ANXA6, ANXA8, AP2A1, AP2B1, APH1A, APLP2, APOA1, APOBEC2, APOBEC3A, APOBEC3B, APOBEC3F, APOBEC3G, APOE, AQP11, ARHGAP10, ARL4D, ARL5A, ARPC1B, ASH1L, ASNS, ASXL1, ATG10, ATG2A, ATP1B1, ATP5F1D, ATP6V0A4, ATP6V0C, ATP6V0E2, ATP6V1B1, ATP6V1C2, ATP7B, AUH, AURKC, AZIN1, B2M, BAIAP2L1, BANP, BCAT1, BCL9L, BEX3, BIK, BIN1, BIN2, BIRC6, BLMH, BRCA1, BRD1, BRWD3, BSPRY, CAAP1, CABLES1, CADM1, CALM1, CAMK1, CAMKV, CAPG, CAPN1, CAPN10, CAPN15, CASP3, CAST, CBFA2T2, CBS, CBY1, CD24, CD36, CD63, CDA, CDC42EP1, CDCA7L, CDH1, CDH2, CDH3, CDH5, CDHR1, CDK18, CDK5, CDO1, CDR2, CDX1, CEBPD, CELSR1, CENPP, CEP15, CHCHD2, CHCHD4, CHCHD6, CHST2, CHST8, CINP, CLDN12, CLDN3, CLDN4, CLK1, CMIP, CNRIP1, COA6, COG4, COIL, COL4A1, COL4A2, COMT, COQ9, COTL1, COX19, COX4I1, CPSF1, CRIPTO, CRTC3, CSNK1E, CST6, CTH, CTNNA1, CTPS1, CTSC, CTSD, CTSH, CTSL, CTSV, CXCL12, CYB5B, CYB5R1, CYP11A1, DAG1, DAP3, DAZAP2, DCAF12, DCAF5, DCTN1, DCXR, DDHD2, DDIT4L, DDOST, DDX23, DDX4, DEGS1, DES, DGCR8, DGKZ, DHCR24, DIXDC1, DLX3, DLX5, DMRTB1, DNAJB1, DNAJC15, DNPH1, DOLK, DPPA2, DPPA5, DPRX, DPYSL2, DPYSL3, DRAM1, DSP, DUSP1, DUSP4, DVL3, E2F6, EEF1A1, EEPD1, EFHD2, EFNA1, EFS, EHD4, EI24, EIF1, ELOF1, ELOVL5, ELOVL6, EMP2, ENAH, ENPP1, EPB41L3, EPHB4, EPHX1, EPRS1, ERBB3, ERGIC1, ERI3, ERRFI1, ETV1, ETV4, EXOC3, EXOSC5, EXT1, F3, FADS3, FAM110A, FARP1, FARSA, FAU, FBN2, FBXO44, FBXO6, FBXW2, FCGR2B, FDX2, FEZ1, FEZ2, FFAR4, FGF4, FHIP1B, FIRRM, FJX1, FKBP1A, FLCN, FLII, FN1, FOXA2, FOXH1, FOXO3, FOXR1, FRA10AC1, FRAT2, FSCN1, FTH1, FUCA1, FUT4, FXYD5, FXYD6, FZD3, G3BP2, GABRB3, GADD45A, GAK, GAL3ST1, GASK1B, GATA2, GATA3, GATA4, GBX2, GCHFR, GCM1, GDF15, GDF3, GEMIN4, GFM2, GHITM, GINS3, GLB1L, GLIPR2, GLIS2, GLO1, GLT1D1, GM2A, GMNN, GMPPB, GMPR2, GNAI2, GNB1L, GNG10, GPBP1L1, GPC3, GPHA2, GPR137, GPRC5C, GPX8, GRAMD2B, GRHL2, GSE1, GSKIP, GSN, GSTM3, GSTM5, GSTO1, H1-2, H2AC19, H2AC20, H2BC12, HAND1, HDAC5, HDGFL3, HDHD5, HEBP1, HIC2, HIGD2A, HMGN2, HMMR, HMOX2, HNF4A, HNRNPAB, HNRNPH3, HPN, HROB, HSBP1L1, HSCB, HSD17B1, HSD3B1, HSDL1, HSPA9, HSPBP1, HSPE1, IAPP, IARS1, ICE2, ICOSLG, ID2, IFI6, IFITM1, IFITM3, IGF1, IGF2BP1, IGF2BP2, IGFBP2, IGFBP3, IGFBP6, IGFLR1, IL13RA1, IL6R, INA, INPP5F, IPO11, IRF2BPL, IRX4, ISOC1, ITGA3, ITGB1, ITGB5, ITGB7, ITPA, ITPKA, JDP2, JTB, KANK2, KANK4, KCTD10, KCTD20, KDM2A, KDM5B, KHDC1, KHDC1L, KHDC3L, KIAA1143, KIF15, KIFC3, KLF8, KLRG2, KRR1, KRT18, KRT19, KRT8, KRTCAP3, LAD1, LAMA1, LAMB1, LAMC1, LAMP2, LAPTM4B, LARGE2, LARP7, LARS1, LASP1, LBH, LCLAT1, LCP1, LDHB, LDOC1, LEFTY2, LEP, LEPROTL1, LGALS1, LHPP, LIPH, LOXL2, LRP2, LRPAP1, LRRC45, LRRN1, LSM12, LY6E, LYPD3, MAB21L3, MACROD1, MACROH2A1, MAP1LC3B2, MAP6D1, MARCKS, MARCKSL1, MARVELD2, MBD2, MCRIP2, MEAK7, MED24, MERTK, MET, METAP1, METTL1, METTL9, MFSD12, MGST2, MICALL1, MKX, MMADHC, MMP15, MNMIP1, MOGAT2, MOK, MON1A, MOV10, MPST, MRC2, MRFAP1, MRM1, MROH1, MRPL19, MRPL24, MRPL39, MRPL48, MRPS17, MRPS22, MRPS33, MRRF, MSANTD2, MT2A, MTHFD1, MTOR, MTUS2, MUTYH, MVP, MYC, MYG1, MYH9, MYO5B, NAA50, NANOG, NBEAL2, NCK2, NCOA1, NDRG1, NDUFAF1, NDUFS8, NECTIN1, NECTIN4, NELFB, NELL2, NFE2L3, NFS1, NFYC, NGEF, NHSL3, NICN1, NID1, NID2, NKIRAS2, NME3, NMI, NMRAL1, NMRK1, NOCT, NOL12, NONO, NPC1, NPM1, NR2F2, NR5A2, NT5C, NTPCR, NUDT16L1, NUDT5, NUP188, NUP210, NUP50, NUP62, NYNRIN, OGA, OGDHL, OGFR, OLFM2, OLFML2A, OOEP, OSBPL11, OSTF1, OSTM1, OVOL1, OVOL2, P2RX4, P4HB, PABPC4, PAGE2, PAGE2B, PALLD, PANK3, PANK4, PARS2, PASK, PATJ, PAXX, PBX1, PCDH1, PCGF3, PCLAF, PCSK5, PDCD10, PDE6D, PDLIM5, PDPN, PDXK, PEBP1, PERP, PEX14, PFKFB4, PFN2, PGF, PHC1, PHLDA3, PI4K2A, PIDD1, PIERCE1, PIERCE2, PIM2, PINX1, PKIB, PLAC8, PLD2, PLEKHA6, PLEKHH3, PLP1, PLTP, PLXNA1, PLXNB2, PMEPA1, PNRC1, POLD2, POLR3GL, POLR3H, POU5F1, PPFIBP1, PPFIBP2, PPM1J, PPP1R13L, PPP1R15A, PPP1R26, PPP1R35, PPP1R9B, PRDM14, PROM1, PRPS1, PRR13, PRRG1, PRSS16, PRSS8, PSAP, PSAT1, PSMB10, PSMD3, PSME4, PSRC1, PTGES, PTGES2, PTGIS, PTH1R, PTPN23, PTPN3, PTPRF, PTPRZ1, PTRH2, PYCR1, RAB25, RAB3IL1, RAB42, RABGGTA, RAI14, RALGAPA2, RASGRP2, RASSF4, RBBP4, RBFA, RBM10, RCN1, REEP3, RFLNB, RHBDL1, RHOG, RHOU, RIC3, RINT1, RIPOR1, RMDN1, RMI2, RNASE9, RNASEK, RPL11, RPL14, RPL18, RPL27, RPL27A, RPL28, RPL7A, RPLP1, RPP40, RPS12, RPS20, RPS23, RPS27L, RPS3A, RPS6KA4, RPTOR, RPUSD3, RTKN2, RTTN, RUNX1, RWDD1, S100A16, S100A6, S100P, SACK1B, SAFB2, SARAF, SASH1, SAT1, SAT2, SC5D, SCAP, SCARB2, SCFD1, SCHIP1, SCPEP1, SCRN2, SDC4, SEC23B, SEMA5B, SEMA6A, SEPTIN11, SEPTIN6, SERPINB9, SERPINE2, SERPINH1, SET, SGPP1, SH2D4A, SH3BGRL, SH3BGRL3, SH3BP4, SH3BP5, SH3GLB1, SH3KBP1, SHISA5, SIPA1, SIPA1L2, SLC12A3, SLC13A5, SLC16A10, SLC19A3, SLC25A1, SLC25A24, SLC26A2, SLC26A6, SLC29A1, SLC2A1, SLC30A1, SLC30A2, SLC34A2, SLC35C1, SLC38A1, SLC39A14, SLC41A2, SLC44A2, SLC44A3, SLC66A1, SLC66A2, SLC6A6, SLC6A9, SLC7A3, SLC7A6, SLC7A8, SLC9A1, SLCO2B1, SLMAP, SMAGP, SMARCE1, SMCO1, SMOX, SMPD2, SMTNL2, SNAI1, SNAPIN, SNURF, SOHLH2, SORBS3, SORT1, SOX15, SOX17, SOX2, SPARC, SPINT2, SPRYD3, SPRYD4, SPSB4, SSB, SSBP4, STARD10, STARD13, STK3, STOM, STS, SUMO1, SYF2, SYNJ2, TACSTD2, TAF7, TAGLN2, TAOK1, TARS2, TASOR, TBC1D1, TBC1D2B, TBC1D30, TBX2, TBX3, TDG, TDRP, TENT4A, TENT5C, TESK2, TET2, TFAP2A, TFAP2C, TFB1M, TFCP2L1, TFEB, THBS2, THOC6, THUMPD3, THYN1, TIAM1, TIGD3, TIMCC, TIMM17B, TIMM22, TIMP1, TLCD4, TMC5, TMED10, TMEM109, TMEM120A, TMEM208, TMEM222, TMEM54, TMEM92, TMSB10, TMT1B, TOMM5, TOMM70, TOP3A, TOR1A, TPCN2, TPR, TPST2, TRAFD1, TRAPPC3, TRAPPC6A, TRERF1, TRIM25, TRIM5, TRIM8, TRMT11, TRNP1, TSEN15, TSNAX, TSPAN15, TTC9, TTI1, TUBA3C, TUBB2B, TUBB4A, TUFT1, TWIST1, TXNDC5, TXNIP, TYW3, UACA, UAP1, UBE2G1, UBE2J1, UBE2R2, UCHL1, UCP2, UFSP2, UNC13B, UNC13D, UNC5B, UQCC2, UQCC5, UQCRC1, UQCRQ, UROD, USP28, UTF1, UTP6, UTRN, VCL, VCP, VENTX, VGLL1, VPS37C, VWF, WASF3, WBP1, WDR46, WDR77, WDTC1, WFDC2, WLS, WNT5B, WRNIP1, WSB1, WSB2, WWC1, WWC3, XPNPEP1, YBX3, YWHAE, YWHAQ, ZBTB10, ZBTB2, ZBTB7B, ZBTB9, ZFAND5, ZFAT, ZFHX3, ZFP57, ZNF253, ZNF282, ZNF296, ZNF304, ZNF354B, ZNF462, ZNF467, ZNF503, ZNF664, ZNF669, ZSCAN10, ZSWIM7, ZYG11A
Column: supp_gr.233437.117_Supplemental_Table_S6.xlsx-Sheet1-Supplemental_Table_S6_Lineage_specific_genes_of_TE_EPI_and_PrE_FDR_0_01_obtained_from_batch_1_samples
Caption: Supplemental Material

Genes (5): BAG6, C6orf47, CLIC1, GPANK1, PRB3
Column: supp_gr.233437.117_Supplemental_Table_S6.xlsx-Sheet1-Unnamed_1
Caption: Supplemental Material

Genes (1512): AADACL3, AAR2, ABCB7, ABCD1, ABHD5, ABRAXAS1, ACAD9, ACOX2, ACTG1, ACTG2, ADAM10, ADAM9, ADAP2, ADARB1, ADD1, ADD3, ADGRL2, ADH6, ADIPOR2, AFAP1, AGPS, AIP, AK3, AKT1, ALAS1, ALDH9A1, ALDOA, ALKBH3, ALPL, AMACR, AMOT, AMOTL1, ANAPC4, ANGPTL4, ANK3, ANKFY1, ANKLE1, ANKRD13A, ANKRD17, ANKRD2, ANKRD23, ANKRD37, ANKRD6, ANKS6, ANKZF1, ANOS1, ANP32B, ANXA5, AP3B2, AP5B1, AP5M1, AP5S1, AP5Z1, APLF, APLP1, APOBEC3A, APOBEC3B, APOBEC3H, APOBR, APOE, AQP3, ARAF, AREL1, ARF4, ARFIP1, ARGFX, ARHGAP18, ARHGAP29, ARHGAP45, ARK2N, ARL2BP, ARL3, ARL4A, ARL4C, ARMC10, ARMC5, ARMCX3, ARRB1, ARRB2, ARRDC3, ARRDC4, ARX, ASAP1, ASAP2, ASB1, ASB7, ASB9, ASCC1, ASF1A, ASNS, ATAD2, ATAD3A, ATF3, ATF6B, ATP10A, ATP11B, ATP11C, ATP1B1, ATP5F1E, ATP6V0A4, ATP6V0B, ATP6V0C, ATP6V0D2, ATP8B2, AVL9, B3GALNT1, B3GNT7, B4GALT6, B9D1, B9D2, BABAM2, BACH1, BAD, BAG2, BAG3, BAK1, BASP1, BAZ1A, BBS7, BCKDHB, BCL2L12, BCL2L15, BEND4, BET1, BEX2, BIRC2, BLCAP, BLMH, BLOC1S2, BLVRA, BMAL1, BNC2, BNIP3, BNIP3L, BOLA3, BRCA1, BRD10, BSG, BTBD10, BTBD3, BTD, C11orf68, C1QBP, C1orf21, C2orf15, C2orf42, C6orf52, C6orf89, C7orf25, CABYR, CALD1, CALML4, CALR, CAMK2D, CAMK2G, CAMKV, CANX, CAPN5, CARMIL1, CASP3, CASP7, CASP8AP2, CAT, CAVIN2, CBLL1, CBX2, CC2D1B, CCDC120, CCDC66, CCDC69, CCDC74B, CCDC90B, CCDC91, CCM2, CCND1, CCND3, CCNT1, CCT3, CD164, CD200, CD276, CDC5L, CDCA7L, CDH5, CDK13, CDKN1A, CDKN2AIP, CDX2, CELF1, CELF4, CEMIP2, CENPB, CENPH, CENPM, CENPS-CORT, CEP104, CEP120, CEP20, CEP250, CEP85L, CERS6, CETN3, CFL2, CFLAR, CGGBP1, CHAC1, CHAC2, CHCHD4, CHCHD5, CHEK1, CHEK2, CHKA, CHM, CHML, CHMP7, CHRAC1, CHRNA3, CHST2, CHTF18, CHTF8, CHURC1, CIAO2B, CIB1, CIB2, CITED2, CKB, CKMT1B, CLDN3, CLDN4, CLDN7, CLK4, CLSPN, CLUH, CMAS, CMBL, CNIH1, CNTNAP2, CNTROB, COBLL1, COL1A2, COL26A1, COL4A2, COMMD10, COMT, COPB1, COPS5, COX4I1, COX5B, COX6C, COX8A, COXFA4, CPA2, CPE, CPN2, CPNE8, CPT2, CREB3L2, CRIP1, CRIPTO, CRTC3, CRY1, CRYL1, CSDE1, CSNK1A1, CSNK1G1, CSNK2B, CSRP2, CST3, CSTF1, CSTF2, CTC1, CTDSPL2, CTH, CTNNB1, CTNNBL1, CTSB, CTSC, CTSH, CTSV, CTTNBP2NL, CUL4B, CUTC, CXCL12, CXorf38, CYB5R1, CYB5R3, CYP51A1, DAB2, DACT1, DAPK1, DBF4, DBI, DCAF10, DCAF17, DCPH1, DCUN1D1, DDHD1, DDR1, DDX10, DDX39B, DDX4, DDX43, DDX46, DDX50, DECR2, DENND10, DENND6A, DERA, DES, DET1, DFFB, DGAT2, DHCR24, DHFR, DHX29, DHX38, DHX8, DICER1, DIS3, DMRT3, DNAAF2, DNAJB13, DNAJC13, DNAJC15, DNASE2, DNMT1, DNMT3B, DNPH1, DOCK9, DOLK, DOP1B, DPCD, DPPA5, DPRX, DPYSL3, DRAM1, DTD2, DTNB, DUSP5, DUSP6, DYNLT3, DYRK1B, E2F3, E2F7, E2F8, EAPP, EDC4, EDRF1, EEF2KMT, EEIG1, EFNA1, EFNB2, EGFL7, EGLN1, EIF1, EIF2S2, EIF3E, EIF3J, EIF3K, EIF5A, ELF4, ELL2, ELMOD2, ELOVL7, ELP1, ELP6, EME1, EMP2, ENHO, ENO1, ENPP1, ENPP4, ENPP5, EPCAM, EPG5, EPHB4, EPN1, ERCC1, ERCC6L, ERP44, ERRFI1, ESAM, ESRP1, ESRP2, ESYT1, ETV1, ETV4, ETV5, EVL, EXOSC1, EXOSC9, EXPH5, EXTL2, EYA3, F8, FAABTP, FAAH, FAAP24, FADS3, FAM111A, FAM117A, FAM151B, FAM161A, FAM174B, FAM177A1, FAM221A, FAM3A, FARS2, FASTKD3, FAU, FBL, FBLIM1, FBLN2, FBXL3, FBXL5, FBXO10, FBXO3, FBXO4, FBXO42, FCHSD1, FEN1, FEZ1, FGD4, FGD6, FGF13, FGFR1, FIGNL1, FIRRM, FKBP6, FKBP8, FKTN, FLRT2, FMR1NB, FN1, FNDC3B, FOLR1, FOSL2, FPGT, FRAT2, FRMD8, FSAF1, FSCN1, FSD1, FTH1, FUNDC2, FUOM, FUS, FUT1, FUT6, FXR1, FXYD5, FYN, FYTTD1, FZD3, FZD7, G3BP1, G3BP2, GABARAP, GABBR1, GABPB1, GABRB3, GAD2, GADD45A, GADD45G, GADD45GIP1, GALNT6, GAMT, GAS6, GBA1, GCHFR, GCLM, GCM1, GCNT1, GDF3, GDI2, GDPD2, GINS4, GK, GLDC, GLIS2, GLT8D1, GLT8D2, GLTP, GLYCTK, GMEB1, GMPS, GNB1, GNG5, GNMT, GOLT1B, GON7, GOT1, GPAA1, GPC1, GPC4, GPCPD1, GPHA2, GPHRA, GPR137B, GPR15LG, GPR160, GPR37, GPR4, GPRASP3, GPX1, GPX8, GSC, GSE1, GSTM3, GSTM5, GSTP1, GTF2A1, GTF2E1, GTF2H4, GTPBP10, GTPBP8, GTSF1, GYG2, H1-2, H2AC6, H2AZ1, H2BC11, HACD1, HAPLN3, HASPIN, HAUS6, HDGFL3, HEG1, HELQ, HEXB, HIF1A, HIP1, HMBOX1, HMGA1, HMGB3, HMGN3, HMGN4, HMOX2, HNF4A, HNRNPA0, HNRNPA1, HNRNPH1, HNRNPUL2, HOOK1, HOOK3, HPCAL1, HPDL, HPGD, HPN, HROB, HSD17B11, HSD17B6, HSDL1, HSP90AB1, HSPB1, HSPE1, HTATSF1, HUS1, IBTK, ICE1, ICOSLG, ID1, ID2, ID3, IER3, IFITM2, IFRD1, IFT57, IGBP1, IGF2BP3, IGFBP2, IGFBP4, IGFBP6, IL18, IL18BP, ILF2, IMMP2L, INIP, INPP5B, INPP5F, INSIG1, INTS13, INTS5, INTS7, IPO13, IPO8, IQCC, IQCK, IQGAP2, IRF9, ISOC1, ITM2C, ITPKA, ITSN2, JADE2, JMY, JTB, KANK2, KANK4, KAZN, KBTBD4, KCTD15, KCTD18, KCTD20, KCTD21, KDM2B, KDM4C, KDM5A, KDM6A, KHDC1L, KHDC3L, KHDC4, KIF14, KIF15, KIF3C, KLF17, KLF3, KLF4, KLF8, KLHL2, KLRG2, KPNA3, KRT19, KRT7, L1TD1, LAD1, LAMA4, LAMB2, LANCL1, LARGE2, LARP7, LDHA, LDLRAP1, LEFTY1, LEFTY2, LGALS1, LGALS8, LGR4, LIG4, LIMK1, LIN28A, LIN54, LITAF, LONP2, LOXL2, LOXL3, LRIG3, LRP2, LRP4, LRRC1, LRRC25, LRRC42, LRRC45, LRRC8D, LRRN1, LSM14A, LUZP1, LY6E, LYAR, MACROD1, MAD2L2, MADD, MAFG, MAGEB2, MAGED1, MANEA, MAP1LC3B, MAP1LC3B2, MAP2, MAP2K3, MAP2K4, MAP3K7, MAP4K5, MAP6D1, MAPK14, MAPK8IP3, MAPK9, MARCKS, MARCKSL1, MCCC2, MCM2, MCM3, MCM6, MCRS1, MCU, MCUR1, MDK, MEAF6, MED12, MED13, MED17, MED23, MED27, MELK, MESP2, METAP1, METTL14, METTL21A, METTL3, METTL4, METTL6, MFGE8, MGLL, MGST1, MGST2, MIA2, MICALL1, MICB, MIMS1, MINDY3, MINPP1, MIS12, MKLN1, MKS1, MLF1, MLLT11, MMAA, MMAB, MMADHC, MMGT1, MMP15, MMS22L, MOCS2, MOGAT1, MOGS, MON1A, MON1B, MORC3, MPP1, MPV17L2, MRGBP, MRI1, MRNIP, MROH1, MRPL11, MRPL17, MRPL40, MRPL55, MRPL57, MRTFA, MST1R, MT1B, MT1E, MT1G, MT1H, MT1M, MT2A, MTA3, MTCL1, MTFMT, MTHFD1L, MTM1, MTMR2, MTRR, MYADM, MYBL1, MYC, MYH10, MYLIP, MYNN, MYO1D, MYO5A, MYO9A, MYRIP, N4BP2, N4BP2L2, NAA40, NAALAD2, NAALADL1, NAIF1, NAMPT, NANOG, NARS2, NAT1, NCAM1, NCEH1, NDN, NDST1, NDUFAF7, NDUFB10, NDUFB2, NDUFB9, NDUFC1, NDUFS6, NECTIN3, NEK2, NES, NET1, NF2, NFE2L2, NFE2L3, NFIL3, NFKBIA, NFKBIL1, NFS1, NFXL1, NFYB, NGDN, NHSL1, NHSL3, NIBAN2, NIPA1, NKAP, NLGN2, NLN, NLRP7, NME4, NMT2, NOC3L, NODAL, NONO, NOTCH3, NPAT, NPM1, NPY, NQO2, NR2C2AP, NR2F6, NR5A2, NREP, NSL1, NSMCE3, NT5C, NT5M, NTAQ1, NUAK2, NUBP1, NUCB1, NUP133, NUP210, NUP62CL, NXT2, OAF, OCRL, OFD1, OGFR, OGG1, OLFM2, OLFM4, OPRK1, OSBPL10, OSBPL3, OSBPL5, OSBPL8, OTUD3, OTX2, OXCT1, OXNAD1, P4HA1, PABPC1, PABPC3, PACRGL, PAF1, PAGE2B, PAIP2B, PAK1, PALS1, PANK3, PAPSS1, PAQR3, PARD6G, PARG, PARP1, PARP12, PARP8, PATZ1, PBX3, PCID2, PCK2, PCNA, PCOLCE2, PDCD10, PDHB, PDK3, PDLIM5, PDP1, PDP2, PDPN, PDXDC1, PDXP, PDZD2, PEBP1, PET117, PEX10, PEX5, PEX7, PFDN2, PGA4, PGM2L1, PGPEP1, PHACTR4, PHC1, PHF20, PHIP, PHKA2, PI4K2B, PIAS3, PICALM, PIDD1, PIGO, PIGQ, PIK3CB, PIKFYVE, PIM2, PIP4K2B, PKD2, PKIG, PKM, PKN3, PKP4, PLA2G6, PLAA, PLAC8, PLEKHM1, PLEKHM3, PLEKHO2, PLLP, PLOD2, PLP1, PLP2, PLPP1, PLXNA3, PM20D2, PMVK, PNP, POGLUT1, POGLUT2, POGZ, POLD3, POLI, POLL, POLQ, POLR1D, POLR2K, POLR3F, POLRMT, POMGNT2, POT1, POU5F1, PPA1, PPFIBP1, PPFIBP2, PPIC, PPIP5K2, PPM1A, PPM1B, PPM1D, PPM1J, PPME1, PPOX, PPP1CC, PPP1R1A, PPP3CB, PPT2, PRDM2, PRDX6, PRIM1, PRIM2, PRKCA, PRMT1, PRMT2IP, PRMT3, PROS1, PRR15, PRRC1, PRRG1, PRXL2C, PSAP, PSMA8, PSMB7, PSMD10, PSME3IP1, PSORS1C2, PTAR1, PTBP3, PTH1R, PTMA, PTPN12, PTPN14, PTPRD, PTPRZ1, PUM1, PUM3, PXK, PXMP4, PXN, PYCR2, PYGB, QRSL1, QSER1, QSOX1, RAB11FIP2, RAB11FIP5, RAB15, RAB20, RAB25, RAB29, RAB2B, RAB34, RAB3GAP2, RABGGTA, RAD54B, RALGAPA2, RALGAPB, RANBP10, RAPGEF1, RAPGEF6, RAPH1, RASA1, RASA3, RASEF, RASSF1, RASSF3, RB1, RBAK, RBBP4, RBBP9, RBCK1, RBM26, RBM45, RBM7, RCBTB1, RCE1, RCN1, RCN2, RECK, RECQL, REEP6, REPIN1, RFC1, RFK, RFLNB, RFX5, RGS19, RGS2, RHBDL1, RHPN2, RIC1, RILPL2, RIN2, RIPK1, RIPK2, RIPOR1, RMDN1, RMND5B, RNASE9, RNASEH2A, RNASEH2C, RNASEK, RND2, RNF103, RNF111, RNF115, RNF122, RNF138, RNF34, RNF41, RNPS1, RPGR, RPL11, RPL12, RPL13, RPL13A, RPL14, RPL17, RPL19, RPL21, RPL22L1, RPL23, RPL27A, RPL28, RPL32, RPL35, RPL35A, RPL36, RPL8, RPLP1, RPLP2, RPS11, RPS12, RPS13, RPS16, RPS17, RPS18, RPS19, RPS19BP1, RPS2, RPS21, RPS23, RPS24, RPS25, RPS27, RPS28, RPS29, RPS6, RRBP1, RSF1, RSU1, RTKN2, RTL10, RTTN, S100A10, SACM1L, SAE1, SALL2, SAP30L, SAPCD2, SAT1, SAV1, SCAMP4, SCAP, SCN9A, SCRN2, SDCCAG8, SDF2L1, SDHAF3, SDHC, SEC23B, SEMA4B, SEMA6A, SENP6, SEPHS1, SEPHS2, SEPSECS, SERINC5, SERPINB1, SERPINB9, SERPINE2, SERPING1, SERPINH1, SESN1, SESN3, SET, SETD1A, SF3B1, SFPQ, SGF29, SGK1, SGTB, SH2D5, SH3BGRL2, SH3BGRL3, SH3BP5, SHCBP1, SHE, SHISA2, SHLD2, SHQ1, SHROOM2, SHROOM3, SIAH1, SIMC1, SIN3A, SIX4, SKA3, SKIC3, SLC12A7, SLC12A8, SLC16A14, SLC16A9, SLC1A5, SLC20A1, SLC25A15, SLC25A28, SLC25A44, SLC25A46, SLC25A5, SLC27A5, SLC2A3, SLC30A2, SLC31A1, SLC35A1, SLC35C1, SLC35D1, SLC35F2, SLC35F5, SLC37A4, SLC38A1, SLC38A2, SLC38A4, SLC38A9, SLC39A14, SLC3A1, SLC41A2, SLC7A1, SLC7A3, SLC9A1, SLF1, SLF2, SLTM, SMARCA2, SMARCB1, SMARCC2, SMC2, SMCO1, SMCO4, SMG1, SMG8, SMIM1, SMIM14, SMO, SNCG, SNRK, SNUPN, SNURF, SNX18, SORBS1, SOX2, SP8, SPARC, SPART, SPC25, SPCS1, SPHK1, SPIN1, SPMAP2, SPP1, SPRY2, SPSB2, SREK1, SRGAP1, SRM, SRP72, SS18L2, SSB, SSBP4, SSRP1, STAG1, STAM, STARD3, STC2, STEAP3, STEAP4, STEEP1, STIMATE, STIP1, STK4, STMN1, STN1, STON1, STRA6, STRN3, STS, STT3A, STX17, STX18, SUCLA2, SUGT1, SUMO2, SWAP70, SWSAP1, SYDE1, SYNE2, SYNJ1, SYNM, SYT2, TACC3, TAF1, TAF1D, TAF4B, TAF9B, TAFA4, TANGO6, TANK, TARBP1, TARDBP, TBC1D1, TBC1D15, TBC1D23, TBC1D2B, TBC1D30, TBC1D4, TBL2, TBX3, TCEAL1, TCEAL4, TCF7L1, TDRD3, TDRP, TERF1, TERF2, TERF2IP, TESK2, TET2, TFDP2, TFRC, TGDS, THAP5, THAP7, THAP8, THBS2, THBS4, THTPA, TIMM8A, TIMP4, TLCD4, TLK2, TLN1, TLN2, TMED5, TMEM106C, TMEM109, TMEM119, TMEM129, TMEM147, TMEM150C, TMEM160, TMEM161A, TMEM168, TMEM175, TMEM176B, TMEM177, TMEM192, TMEM216, TMEM231, TMEM25, TMEM256, TMEM35B, TMEM39B, TMEM42, TMEM45B, TMEM54, TMEM62, TMEM69, TMEM88, TMEM92, TMEM98, TMLHE, TMPO, TMPRSS2, TNFAIP8, TNPO1, TOB1, TOB2, TOMM40, TOMM5, TOP1MT, TOR2A, TOX2, TP53I3, TPD52, TPM4, TPP1, TRA2B, TRAF6, TRAIP, TRAPPC11, TRAPPC12, TRAPPC8, TRIAP1, TRIB3, TRIM23, TRIM24, TRIM32, TRIM33, TRIM38, TRIM39, TRIP6, TRMT112, TRMT5, TRNP1, TSC1, TSC22D3, TSPAN13, TSPAN14, TSPAN15, TSPAN17, TSPAN6, TSPYL4, TSR2, TTC19, TTC3, TTC8, TTI2, TTPAL, TUBA1C, TUBB4A, TUBGCP4, TUBGCP5, TUSC3, TVP23B, TWF1, TXNDC15, TXNDC5, TXNIP, TXNRD1, TYK2, UACA, UBB, UBD, UBE2E1, UBE3D, UBR2, UBXN8, UCHL1, UCK1, UGCG, UHMK1, UNC119B, UNC5B, UQCC6, UQCR11, USP10, USP14, USP20, USP33, USP54, UTP3, UVSSA, VAMP7, VANGL2, VCL, VEGFA, VGLL4, VPS33B, VPS35, VPS37A, VPS41, VTA1, WARS2, WASF3, WASHC4, WDHD1, WDR26, WDR62, WDR73, WDR76, WDR83, WNT5B, WSB1, WWC2, XBP1, XPNPEP1, XPR1, XRCC4, XYLT1, YAF2, YAP1, YEATS2, YWHAE, YWHAQ, ZBED5, ZBTB21, ZBTB7A, ZC3H14, ZCCHC17, ZCCHC8, ZDHHC3, ZER1, ZFAND2A, ZFP36L2, ZFPL1, ZFYVE21, ZFYVE27, ZIC2, ZIC3, ZMYM2, ZMYND8, ZNF136, ZNF143, ZNF174, ZNF18, ZNF181, ZNF19, ZNF202, ZNF213, ZNF22, ZNF268, ZNF274, ZNF280A, ZNF322, ZNF334, ZNF347, ZNF394, ZNF398, ZNF410, ZNF462, ZNF48, ZNF496, ZNF503, ZNF511, ZNF513, ZNF518A, ZNF528, ZNF541, ZNF548, ZNF555, ZNF559, ZNF562, ZNF569, ZNF57, ZNF584, ZNF605, ZNF611, ZNF646, ZNF687, ZNF692, ZNF7, ZNF772, ZNF786, ZNF805, ZNF823, ZNF83, ZNF878, ZNF92, ZNFX1, ZRANB2, ZSCAN10, ZSCAN26, ZSWIM7, ZWILCH, ZYX
Column: supp_gr.233437.117_Supplemental_Table_S11.xlsx-Sheet1-Supplemental_Table_S11_Differentially_expressed_genes_among_batch_1_EPI_cells_from_four_blastocyst_stages_FDR_0_01
Caption: Supplemental Material

Paper: PMC6169889 (part 2 of 2)
